Source: Rummagene, which extracts columns of genes from supplementary tables. Genes are given as human symbols even where the study used another organism, and not in the table's order.

Genes (64): ARID3A, CEBPA, CREB1, CTCF, E2F1, EBF1, ELF5, ELK1, ELK4, ESR1, ESR2, FEV, FOXA1, FOXD1, FOXF2, FOXI1, FOXO3, GABPA, HINFP, HLF, HNF1A, HNF1B, HNF4A, HOXA5, INSM1, IRF1, IRF2, JUN, MAX, MEF2A, NFATC2, NFE2L2, NFIL3, NFKB1, NFYA, NHLH1, NKX3-1, NR2F1, NR3C1, NR4A2, PBX1, PLAG1, PPARG, REL, RELA, REST, RREB1, RUNX1, SOX9, SP1, SPI1, SPIB, SRF, SRY, STAT1, TBP, TBXT, TEAD1, TF, TP53, USF1, YY1, ZEB1, ZNF354C
Column: aging-13-202755-s008.xlsx-Pathological-Pathological; aging-13-202755-s008.xlsx-Reversible-Reversible; aging-13-202755-s008.xlsx-Irreversible-Irreversible
Caption: humans and mice, indicating whether the TF occurs more frequently than expected (see Methods; **Supplementary Table 7**)

Paper: PMC7993737
